Paper: PMC11524965
Source: Rummagene, which extracts columns of genes from supplementary tables. Genes are given as human symbols even where the study used another organism, and not in the table's order.

Column: mmc3.xlsx-a_Proteomics_comparison_data-Unnamed_1
Genes (45): THBS4 LEP CLEC11A ADAMTS2 THBS1 THBS3 GAS6 CLEC3B HRNR LOXL2 IFNA1 MMP17 IGFBP6 LOXL1 FGF2 IGFBP2 SERPINE1 IGFBP7 IGFBP4 LTBP3 COMP SERPINB2 FBLN1 NRG4 ANXA8 TGFB1 COL11A1 IGFBP5 SPON2 LOX SEMA7A GREM1 PXDN SRPX PAMR1 BMP10 HTRA1 SERPINI2 TINAG SERPINE2 TIMP1 FSTL1 IGFBP3 POSTN CST8

Column: mmc3.xlsx-a_Proteomics_comparison_data-Unnamed_2
Genes (88): ANXA3 ANXA2 CTSD MMP14 FBLN5 ANXA7 SERPINB1 SERPINB8 LTBP1 EFEMP2 F13A1 ANXA1 PLXDC2 COL8A1 CST3 S100A6 HPX PCOLCE COL12A1 TGM2 SERPINB6 PLOD2 TNC SERPINB9 GPC1 LTBP2 COL1A2 P3H1 COL7A1 CTSZ A2M CSPG4 CSTB MXRA5 COL5A2 PLOD1 ANXA11 ECM1 TGFBI THBS2 SERPINF1 S100A13 BGN SPARC VCAN LUM P4HA1 AEBP1 COL1A1 MMP2 FN1 ITIH2 VTN S100A9 P4HA2 CTSB LGALS7 CILP ANXA4 SERPING1 S100A11 LGALS3 CTHRC1 ELN LMAN1 SERPINH1 S100A16 DCN COL3A1 ANXA5 TGM3 SERPINB12 FBN1 S100A4 SPON1 MFGE8 S100A10 MGP VWA5A CTSA ANXA6 CSTA SRPX2 COL5A1 SERPINC1 PLOD3 LGALS1 EMILIN1
